Paper: PMC13546301 (part 3 of 3)
Source: Rummagene, which extracts columns of genes from supplementary tables. Genes are given as human symbols even where the study used another organism, and not in the table's order.

Column: 41467_2026_77377_MOESM4_ESM.xlsx-Fig5-LRRT4-tnR-values_related_to_Figure_4_anti-LRRT4_APs_vs_control
Genes (1161): CABLES1, MINK1, DLG3, PACS1, AP2M1, GGH, NF1, RAB12, HRG, CDSN, CYLD, PSMD2, DSC3, FYN, HSPB1, PTPRS, PCBP2, C1R, KMT2A, RAB5C, TPD52, HAX1, GIT1, HIP1R, BASP1, TWF1, BANF1, TMX2, RAB1B, AP3M2, HADHA, APOBEC3H, MTDH, TOP2B, CBLN1, CD38, CNTN1, ITSN2, HBB, CDC16, FUS, NUBPL, CPSF6, GNAO1, MOG, ATP6V1F, NEBL, FOCAD, WNK1, PHF8, ENAH, RAB7A, ASAP1, SRSF5, PERP, RGS7, PANX2, PEX14, ACTN4, CRYM, PPOX, DDX50, LZTS1, ABCD3, MCCC1, RAB3A, AP1B1, TENM2, CNIH2, AUP1, RGS7BP, DHRS4, KCNQ2, DGKI, PTGES2, DOCK4, WDR13, POLR2C, CISD1, MAPK8IP1, DPM1, PANK4, KCNN2, DHX57, DHCR7, VDAC2, VPS35, MAGI2, TNIP2, CYP21A2, IHH, RRAS2, RAB5A, TTC9B, ARL8B, DCTN1, POP5, MARK4, WDR11, MARK2, ABHD3, ANK2, RHOF, CHTOP, RBM22, AP2A1, SLC30A9, CYCS, PDK3, AP2S1, MT-ATP8, MPRIP, DDX17, CPSF7, FBXO2, CMC2, DHX30, LALBA, BIN1, KCTD3, WDR48, TPPP, ILK, TENM4, ABI1, EPB41, PCBP1, SLC25A10, EWSR1, CEPT1, BAAT, POLDIP3, CDS2, UQCRQ, UBE3B, HTT, CDR2L, CDC42, VAMP2, KCNT2, GRM5, PYCR2, TMOD1, NFASC, PRDX1, PTCD3, TTC7B, CDC42BPA, DNA2, TNIK, PARP4, ITPR2, ATG9A, TFAM, RRAGB, TTYH3, CEP68, RPL14, SF3A2, MRI1, STRN3, SF3B2, POP1, SRSF3, CCDC88C, ADCY1, DCAF7, C1QA, ATAD1, HACD3, PLCB1, MYO5B, WDR45, PCLO, AIMP1, PREX1, CD5L, BRSK1, MOB4, CSDE1, PPM1E, NUMB, CMC1, RAB35, AP3D1, CCAR2, EI24, TOP1, TMCO1, ACTG1, VPS18, GPC1, ARPC5, GRIA2, DCD, IDH3A, SNTA1, KCNB1, CIRBP, BSCL2, TKT, PACS2, ARF6, REEP3, JAK1, ARMC6, VPS16, SCN2A, ALDOA, KCNA3, LIMA1, ILF2, SF3B4, MCAT, NEFL, BCAP31, VPS11, MYO1C, BRSK2, DAAM1, CAMKV, ARFGEF2, HAGHL, SYCP2, UBAC2, SMU1, STUB1, PRDX3, ROGDI, GRM2, AGFG1, CAPZB, WASF1, MARK1, MVP, RBM25, NOVA1, CORO6, ICA1, FLII, GCN1, RHOG, ACTN1, APOD, HADHB, CBR4, SLC25A16, PLPP6, RCN2, CNOT9, DAAM2, GIPC1, GPRASP2, IQCB1, PMM1, RDH14, PSMD9, WFS1, LDHB, TRPM3, SYT1, RAB2B, NLRX1, LRRC7, TLE5, MCCC2, SYNPO, CTBP1, DOCK7, HSD17B10, AP2A2, NHSL2, RDH13, ILF3, RRBP1, TBK1, ITM2B, XRCC6, XPO5, ABI2, TEP1, COPS7A, LIN7A, PKP4, MAP4, SAMM50, SKIC8, MFN2, RBM8A, ABCB7, WDR77, KCNQ3, ZNRD2, CD81, PMCH, GOPC, CPSF4, SKP1, RHOT2, STRN, WDR7, ADD2, GFAP, RPP38, MAP1B, STT3B, GET1, AJM1, AP3B2, SFXN5, RGS9, MYO1E, GRIK5, CDC23, TANC2, MPC2, EDC4, IPO7, SYNPR, NEFM, CLIP1, RFC2, CPSF1, AP3S1, KCNQ5, SLC25A14, MLEC, CKAP5, STX1B, DDX3Y, TRIM28, AP2B1, SYNE1, ATP5MG, HTRA1, DGKG, PHF5A, RTRAF, RTN1, DGAT1, BCR, CDKL5, ACAA1, NFS1, GNA12, POP7, REEP2, CLVS2, SNRPD2, UQCRH, KIF5B, SYN1, SF3A1, GULP1, MCF2L, MBNL2, STRN4, ATP6V0C, ITPKA, NEFH, DMXL1, HNRNPK, GPHN, DDX5, CBR1, DGKB, ASPNAT, ALDH2, HNRNPF, SLMAP, TOMM40, BUB3, NCDN, RTCA, PRSS3, LASP1, MFF, GFOD1, PPP1CB, PISD, DGKZ, GRIK2, GRID2, RAC1, SBF1, DHX15, TMCC2, ATP6V0A1, WDR5, ELOB, CDK17, PYGB, POP4, CISD3, EPPK1, ELP2, ANK3, NEGR1, AGAP2, VAPA, MAST1, EXOC4, TPM3, SDC3, HNRNPU, ACTC1, KSR1, AIFM3, MECP2, EDC3, HGS, CKAP4, ACOT9, KCTD9, ERH, RAN, PABPC4, RNF14, OGA, FRG1, PTK2B, GRM1, SYCP1, DKC1, CELF2, PSPC1, DLG4, GET4, WDR41, RALA, MAP1S, AKAP5, SYNC, AMOT, EMC2, PCNT, PHTF1, CNP, SNRPD1, GPC4, VAPB, ACACA, MIEF1, CELF1, SNW1, UCKL1, TUFM, SCAI, LGI1, VDAC3, HK1, CHMP3, RPP40, FABP5, MT-CO2, SPHK2, MYL6B, DHX9, KIAA1217, PABPC1, PRKRA, PGAM5, GRIA1, PRAF2, TUSC3, RABL6, SLC30A3, TTYH1, TMCC3, RASAL2, GALK1, ADD1, TRA2A, UBR4, MLST8, SLC25A15, APOE, PLEC, TPGS1, MYO5C, VPS8, DDX1, SH2D5, RELCH, NSF, SGTA, HCN2, PDE4B, MAPK8IP3, RBX1, SLC12A7, PCBP4, TGM3, HAP1, KIF2A, VDAC1, KCNC3, CHMP6, FBXO41, OTUB1, ASTN1, RACK1, KLK7, ELOC, SPNS1, APC, RTCB, CLIP2, RAB18, WWP1, DDOST, MYO6, RFC4, SYT13, AAK1, AP3S2, MTCH1, GATD3, PIP, PPP6R2, DLG2, FBXW11, RAB15, HPRT1, PPIL1, NSDHL, SAP18, GGCT, COX5A, OGT, UQCRB, NWD2, SRP72, KIFAP3, KIF3B, TTC3, GLRB, CNBP, VPS4A, SYT5, VPS39, MEST, PRG4, CNOT1, DAD1, RASA3, SERPINA1, SNX3, GRIK4, NAMPT, GSG1L, TRAF7, S1PR1, ARL6IP5, TPH2, MYO9A, PHB1, IST1, RIN1, DLG5, ASAH1, EEF1D, GPC6, PDXK, C1QB, ZG16B, PSD, MBOAT7, RTN4, LIN7B, ANXA2, EXD2, AMD1, MOBP, KLC1, EMC3, CNOT7, CRIP2, SYTL5, SPRY3, EMD, RALYL, EPS8, CLINT1, ACAD8, AGAP1, KCND2, UQCR10, EEF2, MIB2, SORBS3, GDAP1, DTNA, AGO2, SSBP1, PRPS1, PRDX2, EPHX4, U2AF2, MTCL3, FMR1, PON1, MYH9, ATP6AP2, UBL4A, NAV2, TSC2, ADCK1, GSK3B, MSI2, MLF2, RYR2, CSN2, CDC42EP1, CENPU, DDX21, ERC2, SDHB, RPN1, COPS6, HNRNPD, ELMO2, ICMT, TWF2, MYL6, NUDT21, ATP5ME, KCNA1, ZMYM3, C2CD5, CPT1A, SFPQ, MADD, RAP2B, AMPH, AHSA1, CD3D, DRG1, GSDMA, SACS, SDF2, ALYREF, RXRB, SPEG, RBP2, LIN7C, PTPRD, SRR, SYT2, COPB2, TJP2, ABCD2, VPS41, WDFY3, KCTD8, GPM6A, PORCN, RDH11, HBD, PIGS, GAS7, GPRASP1, TRIM21, RTN3, BSN, CTSV, RPTOR, ACSL3, SDHA, VWA8, NEDD4, KPNB1, FHL2, PRPF19, RAB30, BCAS1, NPM1, COPA, SRPK1, TFB1M, COQ5, HUWE1, WDR37, FSCN1, CDC5L, RIMS4, EFR3A, QKI, SQOR, KCNC1, WDR1, NBEA, PRKAG2, SPTBN1, DERL1, PRMT1, SHFL, SIK3, H1-10, DNM1L, SYVN1, PCCB, ACOX1, MTUS2, KIF3A, DMWD, SDC4, ADCY2, STRAP, CDC42BPB, DSG1, RBM39, CPEB3, RCN1, SV2A, FADS1, UPF1, GSTM5, RIMS2, NEMF, SYN3, TRAF3, C1QBP, PNPT1, CDK5, UGT8, MTARC2, NAV1, SYT11, NACC1, GPAM, CENPV, LSAMP, DHRS1, STX5, NAV3, RND2, HNRNPL, ZZEF1, LACTB, ARF5, STAT3, PRRT3, EEF1G, NONO, MARK3, RBM27, ATP5F1E, CYTH3, ATE1, PEX10, CUL9, PPIB, GNAI1, MTMR1, KIF3C, SPTA1, SFXN4, VIPAS39, TRIO, PKP1, SNPH, TAMM41, HERC1, HELB, PHGDH, AQP4, LCN1, PJA2, KCNA6, FRY, BAZ1B, SRSF7, SLTM, KLK5, ROBO2, GRIP2, COPE, MYO5A, CDK16, CAB39, TPD52L2, SFXN1, FLOT1, GIT2, PCCA, ARCN1, DNAH9, BCAS3, DCTN3, AIMP2, PEX3, GRIA3, APBA1, CDK18, VAMP1, SH2B1, SRPRB, DAO, GGA1, ABCF3, SMARCB1, TAMALIN, BDH1, DGKE, LARP1, UBTF, CDC42EP4, MRM1, STX12, ACBD5, PPP2R1A, CSNK2B, SGPL1, ZWINT, UCK2, RPP30, PURB, EEF1B2, DUS3L, STK39, BCAR1, PEX16, PPP1CA, GID8, TRIM3, PSD3, LUZP1, RAP2A, ALG2, MTCL1, THRB, FMNL2, DLD, CREG1, PSMD3, HSDL1, DMD, KCND3, ACAT1, PTBP2, PDE4D, FIBP, FXR2, SUGP2, SART3, FHL1, DTX3, CASK, ACLY, ATP9A, TRPV4, SFXN3, GNAZ, MYO1D, COPB1, UCK1, USP9X, HACD2, CCSAP, RAP2C, KTN1, RAB14, FXR1, RAB21, FERMT3, JPH3, PHF24, ARPC3, CELF4, KCNN3, HNRNPR, COX5B, PGK1, REEP5, PARK7, KPLCE, GNAL, CROCC, SYN2, MTCH2, GRIA4, STX6, RHOT1, HSPA9, ABCC3, KLK10, TFG, PEAK1, MOGS, RAB10, ACOT7, LZTS3, WDR47, PRDX5, RHOB, SNRPD3, MT-CO1, NGEF, MAG, AHI1, EHD1, RAB2A, BAG2, ARL8A, GAK, KIF5C, MAST3, G3BP2, PHKG1, MPP2, ARPC4, GRM3, GCDH, PTPA, TSC1, BAG6, TSSK4, PRRT2, ARFGEF1, DSC1, ARF4, TRIOBP, STAU1, MYO1B, EXOC1, OGDHL, PLPP3, PURG, DCTN4, MYEF2, DCLK1, MYH10, SRPK2, TRPV2, LGI3, MACF1, MAGT1, CCT6A, FN3K, CYRIA, PICK1, TBL2, ATXN2, TIMM50, ITM2C, KLC2, RHOA, DOCK3, AGFG2, LDHA, HDHD2, BAG5, COX15, PDE2A, TECR, NEK7, RPN2, ALDOC, DDX20, STON2, THEM6, DHRS7, HTRA2, CCDC88A, TRIM2, TGM1, MAPT, NFIB, STAU2, ALMS1, ALDH18A1, SRSF2, ELAVL1, MAGI1, MYADM, ANK1, FGF13, NCLN, ANXA1, WDR26, EIF3I, SLC32A1, DHX36, GPD1L, H1-0, GSTP1, PEX6, NCAM1, EIF3H, ACTN2, ACTB, CRYAB, ZFR, TRA2B, SNRPA, ATP6V1D, CLMN, EEF1A1, CHERP, VPS51, FYTTD1, ABCF1, PURA, GPM6B, AGK, DMXL2, NCOA5, MAP1A, TRIM9, ASCC3, LTK, LMF2, OPA3, MTCL2, EFR3B, NPTN, MATK, DLG1, RBMX, SCP2, SAE1, ACOT8, MYH11, SPAG1, ARPC2, PHB2, ORAI3, WNK2, HNRNPM, TPM1, PIN1, DDX3X, ACSL6, MTX2, AGAP3, MLC1, STX1A, PAK5, C2CD2, MYL4, WDR82, UQCRC1, GRM7, MYH14, PI4KA, GNAI2, HERC2, MBP, MCU, RIT2, BRCA2, PPP1R3A, ARMC8, SYT7, SPECC1, FAS, ABCA7, GPC5, NOMO1, PARL, SF3B1, POLR2B, MTOR, LGI2, LRP1, GFOD2, MCTP1, RGS11, AIP, RALY, ITPR1, MGST3, MAP6, SYNE2, RAB1A, KIF1A, MATR3, SNTB2, RBM14, ASTN2, CSRP1, PRRT1, HKDC1, RIMS1, MON2, CPEB4, GDE1, BSPRY, MRM3, UQCRC2, ATP5PO, OPA1, SF3A3, GNAI3, RBM45, PLIN1, KALRN, NOLC1, SV2B, CSE1L, ATP5PD, MAP7, RUFY3, ABCE1, SBSN, SF3B3, ABR, ABCF2, SRSF1, REM2, AKAP9, HCN1, STMN3, ABHD6, NOS1, AZGP1, STRBP, SEMG2, ETFA, C1QC, ELP3, PALM2AKAP2, NTSR2, RBM17, PTN, NOP56, SEC13, GNB5, BLMH, EXOG, RAB3C, RAB3B, DCTN2, ELMO1, ACSF2, NUMBL, EXOC2, IDH3B, CDIPT, VGF, GPSM1, SAFB, HSPB8, FARP1, GRM4, TMOD2, PLAT, LMTK3, FLOT2, EXOC3, ELP1, DCLK2, GPX4, GSK3A, GNAQ, GHITM, HNRNPC, ARAF, ITSN1, THY1
